Paper: PMC6615924
Gene lists read by software from the paper's tables and supplementary files (Rummagene). Names were converted to human gene symbols, whatever the organism studied; row order is not kept.

Column: ijo-55-02-0371.nxml--Gene_name_GeneBank_ID
Caption: Transcriptase (Fermentas; Thermo Fischer Scientific, Inc.). Details concerning the RT-qPCR methodology are provided in **Table II**  Details of qPCR assaysVHL, NM_000551.3HIF1A, NM_001243084.1HIF2AVEGFAP53GUSB
Genes (5): TP53, EPAS1, VHL, GUSB, VEGFA
